Paper: PMC13756791
Gene lists read by software from the paper's tables and supplementary files (Rummagene). Names were converted to human gene symbols, whatever the organism studied; row order is not kept.

Column: v1.xml-Table_1-Gene
Genes (20): MPO PKN2 STAT1 LTA SLC25A42 SPI1 PRKDC ACOX1 TBXAS1 JMJD1C IL18RAP IL2RB IFIT1 CTSS SKAP1 FBN2 FOS ALDH2 CD79A PLEKHA1
